Paper: PMC9014386 (part 3 of 4)
Gene lists read by software from the paper's tables and supplementary files (Rummagene). Names were converted to human gene symbols, whatever the organism studied; row order is not kept.

Column: mmc3.xlsx-VEP_annotation-Unnamed_10
Caption: and small insertions/deletions (indels) in 32 tumor samples from 22 patients with patient-matched controls (**Table S2**)  Table S2. Somatic SNVs and indels, related to Figure 1
Genes (2419): MUC17, GPR75, SESN1, MUC12, FOXJ2, EFNB3, CPS1, PAN2, GPR17, COL14A1, CCAR1, SNX6, FAM161B, ZNF683, NCOR1, CIMIP6, METTL25, SEMA4C, MLXIP, ATF1, ZFP36L1, DDX60, GLDN, ETFBKMT, CDK5R1, ESF1, CHD4, EIF4EBP1, HSP90B1, RAPGEFL1, MYCN, IDE, PITPNM2, FAM124B, PHF21A, CHST11, TTN, ABHD11, B4GALNT4, COL11A1, TOP3B, AHCY, SVEP1, PABPN1, MRPS5, ZNF337, TRPM3, FAM186A, TRAPPC12, OR6C2, ACACA, CAPZA2, RELCH, SMCO1, PPP1R9A, FNDC3B, MCC, OR5D13, TM7SF3, IPO5, ZNF347, HSP90AA1, GPR82, ITPR2, NUCB1, ZCCHC14, STRN, EFS, PADI2, TENT5B, TXNDC16, LOXL4, VIPR1, DENND4A, STAR, ADAM18, NDUFA13, ALOXE3, GOLGB1, KIF21A, PLEKHG4, EPN3, ANOS1, BTF3, MYO7B, MAP4K3, PEG3, COL3A1, FAM219B, ACTMAP, TPTE2, LRRD1, PEBP4, CACNA2D3, CILK1, SLC16A4, PGM1, GMDS, EPB42, CYSTM1, AP4M1, HERC1, CCDC40, KLHL29, UQCRC2, AK9, HECTD4, NICN1, ZSCAN2, GBA2, FRMD3, DIP2C, SPATA31G1, ADAM10, OGT, AP3B1, NES, KIF1B, OR2A12, PRSS50, RUNX1T1, THBS1, IRF3, PEPD, SOBP, ADAMTS16, UMPS, MYL5, FGB, DST, COL5A1, PLCD4, ATP8A2, NDUFAF7, EGLN1, CHD5, INO80D, GEMIN5, SLC25A30, LRRC34, MYO9B, DCAF15, CGRRF1, CPQ, GRIN3B, PPARGC1A, CFAP97D1, DEMA1, CACNA1D, APLP2, TBC1D4, RBM39, RNF130, NFKBIB, PTPRO, ZDHHC8, METRNL, DRD4, NFX1, IRS1, TTC7B, PLCB3, ZNHIT6, HSPG2, KIAA0232, ZKSCAN1, SYNM, WDR7, MYO15A, PROCA1, ADGB, UNC13B, IL17RE, SYNGAP1, TAF15, AGPS, ZNF708, RSPH1, SYDE2, TTC31, IL22RA1, KLC2, AUNIP, PELI3, GPR132, THNSL2, FAM216A, CATSPERG, LAT2, DENND4C, AGTPBP1, CAMK2B, ALG9, COL1A1, CFAP54, GBGT1, ARHGAP24, DSC1, ZC3HC1, MYLK, PLD1, BTD, PKD1L1, ERRFI1, DTL, DYNC2H1, EVPL, RPH3A, CFLAR, XRN1, ABCG2, ZNF638, BANF1, SLC4A1AP, CDCA7L, YJEFN3, ENPP1, NBR1, IL1RAP, RBBP6, GPATCH2, ARHGEF4, USP42, PRKCSH, MAGI2, PRSS57, PCGF1, OR10J5, ALCAM, GPC4, PPP2R1A, NCAPH, DDX41, GIGYF2, KIF16B, RNF123, FAM120C, VPS37B, GRM8, PCDHGB3, DCBLD2, DRGX, HNF1A, EI24, TMEM63B, EZH1, PIEZO2, PPP1R37, PLCH2, MLH3, VWA5B2, ACBD7, ZNF860, NOTCH1, NDUFAF6, SPEN, THBD, PAXIP1, SPAG8, CA9, APMAP, IFI44, UBN2, ADAMTSL3, DNAJB1, WDR62, ARRDC4, TNRC6A, MYCBP2, COQ8B, RBBP8, CAPN12, TBL1XR1, MDP1, DHRS11, TRIM37, CYB5R2, TTLL1, CLASP2, NLRP14, PCDHB12, ELOF1, ANKEF1, DCTN2, DCTN1, SPATA31D1, ANKS6, ARHGEF37, DMP1, PLOD2, CST3, BMP8B, TCTN1, RESF1, CCS, FASTKD5, POFUT4, LRRC75B, HSF1, RND2, MAMLD1, RHOT1, NSMF, IFT81, MED12L, NEB, TMEM63A, SPTBN5, EFTUD2, SCN10A, SGSM2, OR1L3, FLT3, COL4A1, RNPEP, NXT2, ADAM29, STK38L, TAF4, FAT2, FAM184A, PROC, NAPEPLD, RARS1, SRP68, TPP2, PRSS48, HAND2, UNC79, SPTBN4, ARAP3, RPUSD1, PPP1R12B, EML4, ABCD3, ZNF579, CTPS2, SLC45A3, DPH5, BACH2, BRD9, HYLS1, FAM78A, KDM1B, OPTN, SYBU, PDHB, GBP4, PRPF40B, EHMT1, ZNF266, CDT1, MYO16, PTPN18, CECR2, ADGRL2, MRPS26, KIF14, ESYT2, ATF2, TP53BP1, IFT54, FEZ2, SCPEP1, AP5M1, DPAGT1, EIF4G3, PTGFRN, C2CD5, FBXW7, CTCF, G6PD, ADGRG4, HYAL3, NR2C2AP, GOLGA5, MYEOV, MAP1B, ZNF281, PRR33, TTLL5, SETD2, MROH2A, USP53, IST1, ACVR2B, EPHA4, ARHGAP20, NSMAF, POLA1, MIOX, UBXN11, COL12A1, ARL5C, ROCK1, GJC2, PPP5C, NLRC4, TTLL11, FHOD3, PIEZO1, ARMCX6, SLC31A1, ASB3, NTRK2, MAGI1, SPATA31H1, ASPM, ANKRD53, OR8H1, LAMB2, FOXD4, LYZL4, DSP, ANXA4, TTBK2, TCEANC2, U2SURP, RALYL, ZBTB44, APCS, GUCA2A, SCAF11, JHY, MADD, DPH1, BSCL2, FILIP1, ARTN, AKAP9, KIF1C, FAT3, NASP, SLC22A11, SCAF1, CAGE1, ZNF469, SERPINB5, KIF26B, PFKFB2, METTL9, PGLYRP2, PIBF1, NPAS3, CPA2, CBX5, MUC2, MEGF11, KMT2A, NUCLEOLIN, SREBF2, CSE1L, OPLAH, IL26, STT3A, BLTP1, WHAMM, SEZ6, KLF3, FANCG, GOLGA7, ATP11B, ACVR1C, MORC2, B4GALT6, BLM, FSD2, VPS13A, VWDE, NOL9, RASAL2, ATP4A, NOM1, GSK3A, SLC1A5, ENC1, RCBTB2, OSBPL6, SLC26A4, VPS72, PRR16, RDH14, HINFP, ZER1, RAD51AP2, HRH1, PPRC1, CCDC62, CNGA3, NCKAP1L, KNL1, ATP1A4, NCOR2, LEO1, MAP2, TMEM62, PWWP3B, RC3H2, CDK14, LMLN, NUB1, TMEM156, MACROD2, CLEC14A, CARD14, EEA1, LGALS4, IGFBPL1, SLC22A13, FSIP2, CCPG1, SUCO, FAM111A, NLRP4, ATRX, ZNF227, MYO1B, ADD2, FMN2, PARP14, MYSM1, PCDHGB7, USP44, CNOT11, KMT2E, TMEM235, ATG5, NOTCH2, RALGAPA2, LYL1, SLC11A2, SRPRA, AFDN, KDM2B, JAKMIP1, ABCA12, TRMT61B, NOC4L, SHPK, CDK2AP1, NAA30, ZNF615, VAV3, MTOR, WASHC5, PSD3, CDC14B, TSSK4, TTBK1, MIEF1, CAMTA2, SPINK5, CRACDL, CD248, HABP4, PHACTR2, BCORL1, FBXW2, NR1D2, DYNC1H1, SDK2, CD300LG, TWF2, PARP6, GNPTAB, SLC43A2, GCC2, MEP1B, NSUN7, NLRP3, CEACAM18, SCN7A, DUSP10, TPP1, TRAK2, FKBPL, KNOP1, SMAD6, INPP5K, SMPD2, WDR48, NFKB2, FYTTD1, RNF115, RGL4, LCMT1, TAF2, APOB, LHX2, NOXA1, MEFV, WDR64, MTMR11, GPBP1L1, ZNF292, TINF2, NPAS1, SHC2, AACS, PITHD1, GRM4, PLEKHA7, HTRA1, OBSL1, AMER2, CDH23, ESYT1, N4BP2, GCC1, PPP1R15B, ADAM20, DMRT3, PALB2, OTOF, ZNF782, SCARB2, NRCAM, F8, ITPR1, ADNP, NUF2, WNK3, GNPNAT1, MLLT1, CNGA1, ATXN3, GNB1, RC3H1, MAZ, SEMA5B, FAM174B, CHD3, ATP2B1, IRF4, CIB3, CACHD1, ELP5, SLC44A3, COP1, ESR2, MYH8, RASGRP3, TMEM132B, MAP4K1, PCCA, STK11IP, PTPN21, ADCK1, PREPL, ABCA2, LACTB, SCAF4, PFKFB1, SLC26A11, SSC4D, CDON, GPRIN3, USP54, SFTPB, MYB, BBS9, TBL3, TMEM253, SLU7, ZNF653, SCN9A, C1R, ZC3H11A, TRIM25, ANK2, BEST3, NPR2, TAF7L, C6orf52, MARCHF2, IDH2, SPAG5, OR1Q1, POU2F1, POGZ, FBN2, C6orf15, ELAVL3, PIK3C3, ADAMTS10, CYP4X1, KCNC4, TBC1D26, ARHGEF40, FAM161A, CXXC5, CASC3, SULT1B1, VWA3A, SMARCA2, GORASP2, NGEF, ECSIT, PPFIBP1, HSD3B2, KEAP1, MUC21, TAOK2, VWA3B, SEC24B, SDCCAG8, DGKI, MON2, NFRKB, CAPN7, KAT7, EMC10, IL22RA2, NAALADL2, SRSF11, UNKL, MACF1, KLHL40, INPP5F, HYCC1, DNAJC8, OLFM2, HTT, AKAP13, MYG1, COLGALT1, ERCC2, ACSF2, SETDB1, ALPK1, KMT2D, TTC21B, DDX24, HIVEP3, TMEM97, KANK1, ZFPL1, SMG7, MC2R, EIF4G2, ANKRD66, RASSF8, LIN54, PPIL4, MCTP2, TIMD4, RCL1, ZNF525, NUMBL, ARFGEF3, NEDD4L, RBFOX3, FMNL2, TMEM120B, CCDC93, LIMCH1, DIPK2A, C1orf167, DAPK2, TIPE3, CTDSP2, LRP2, ACADSB, PLBD1, OR9Q2, MTERF1, WNK4, SLC7A11, DCAF7, ANO8, HMGCS1, SERPINA4, APBA2, FOXA2, NPC1L1, PPIF, TRAIP, RRP9, TBC1D22A, GNAS, SEPTIN1, GNPTG, PSMA1, ANAPC4, CLMP, PCDHB11, ATP7B, C6, DGKD, RPGRIP1L, EPB41L2, VPS13B, CANX, PASK, LAMC1, SDK1, PLXND1, KAZN, MFHAS1, ATL1, CDH26, CNTRL, ATP2C2, BIVM-ERCC5, ANKRD26, ZNF2, ZNF512, CMYA5, LRRC43, AGXT2, FAM174A, TBC1D28, CEP350, SKIC3, SLC33A2, PPP3CC, CAND1, P4HTM, NDUFB2, LRRIQ1, TDRD15, PNN, AP4B1, BBS10, RIMS4, ARHGEF3, FNDC1, LPCAT3, GTF2F1, L1CAM, MEI1, EBLN1, DLEC1, PKLR, SALL4, CELF2, KIFAP3, QRICH2, NAV2, DNAH11, MALRD1, IAH1, PRDM4, ADGRB3, PIK3CA, ARAP2, ZNF485, ABCC6, EIF1AD, ZNF804B, PCM1, MAGEA11, ENTPD5, SERPINB8, BSN, SH2B3, PARD3B, HFM1, RYR3, CTTNBP2, PRRC2C, SOAT2, RBM34, ITGA2, ZNF551, UBXN2B, COL7A1, TTC5, BTBD7, CHN2, SEZ6L2, FASN, KLHL2, MNMIP1, ASCC2, LENG9, CEBPE, MED14, ZNF366, LSM14B, ALS2CL, RELB, CADPS2, MISP, DCAF4, CLK2, CATSPER3, CAMSAP1, ZNF789, HSPH1, PCNX1, CSDC2, CAPS, C19orf33, FIP1L1, CD44, IP6K3, CCNB1IP1, DHX16, SPAG9, MBTD1, KATNAL1, CDK12, PNCK, SACK1A, LRIG3, DENND5A, NOP14, RPL3L, GFOD1, RAD51C, NIP7, WDR83, MYH2, UNK, ARHGAP6, ABCB9, TXNDC5, PGAP6, COL25A1, TGFBR2, KAT6A, TLE6, ATXN2L, XYLB, ASS1, KCNG1, SMC3, FN3KRP, GPSM1, IFT172, NUP153, ATXN7L3B, AKAP8, TEP1, NOX5, TTF1, REPS2, PSMB10, PCDH19, RUFY3, TCEAL3, TP63, USP34, ZNF534, ANKRD50, MAP4, SLC35D1, MYH7B, LAMB4, CAMTA1, KLHL11, CDH15, MAP3K9, DENND2B, LRRC8D, SLC43A1, DNAH8, OR10G8, FBXO8, MYH3, RAPGEF4, MECOM, LMTK2, HUS1, UBE4B, COL5A3, FAM53C, WDR53, ATP23, ZNF133, PEX14, PDPN, ARFGEF1, LAPTM4B, SRCAP, NR2C1, GOLGA6L2, SDSL, CDC42BPG, PBXIP1, PUM2, GRIA1, ERMP1, TAF1C, PFAS, PLEKHA1, ZNF215, NUP98, SMARCA4, KDM2A, ARRDC5, SF3B4, CWF19L2, CORO1B, SAT2, ADAMTS2, SH2D4B, SF3B3, HROB, ABHD16A, MAP2K7, RELT, ATG4D, DNAH17, RASAL1, ESCO1, DOCK8, RHBDL1, DDX4, NLN, WFDC11, INPP4B, PPP1R9B, NPC1, ALDH16A1, SLC4A5, TMEM87A, FCGBP, NDUFV2, AMACR, KLK8, OR2A5, TSGA10, MFSD6, KRT8, SP4, SIPA1L1, KBTBD2, MMP2, C3orf49, EXTL3, MRPL55, SH3RF2, PRKAR2B, PAM, SPEG, CHD1, STIL, FSIP1, CNBP, EGR1, DDX54, TASOR2, CEP78, CDX2, MUC19, CENPS-CORT, POLK, PIGR, LCN9, AR, ZRANB1, TUBGCP3, KYNU, NOP56, RIMBP2, GZMM, WNT16, MEIS2, DHRS12, ZFAT, MED16, SLC8A3, CD2, EMC8, PPP6R3, PRKCQ, ST7, RECK, NFAT5, NELFE, SLC3A1, HNF4A, AGBL1, TRIO, ADCY10, LRRC31, ULK4, HLA-DQB1, NKD1, COL4A3, PRRC2B, CTSD, PWP1, DCBLD1, USP15, WDFY3, BRCA2, TESK1, DRD1, NAT10, MSH2, WDR17, CERKL, FEZF1, RYR2, RABEPK, WWC2, KRABD3, SERHL2, DMXL1, SECISBP2, VARS1, GLG1, PSMB8, SEMA3A, DMXL2, SMURF1, ABCA3, MRO, PHTF2, PKN1, CA10, ZNF563, RBBP8NL, FICD, GBP2, ZNF248, ERV3-1, ZBTB9, POC5, C1orf94, MUC4, FIG4, A2ML1, ITGB2, LGR4, USB1, SGSH, ATRNL1, TMEM131L, EP400, ANKMY1, OBSCN, CNTN5, ARHGEF15, C8A, PSME4, ERBB2, KHDC3L, DMD, RSBN1, LCP2, KMT2C, B3GNT3, ZFR, ZSWIM6, WNT2, NPTN, SSR1, DAAM1, RNF139, GAK, MZF1, BYSL, SLIT3, TMEM160, TTC16, EFCAB5, ANKRD12, OR51B4, FREM1, GGA2, PDE1A, AARS2, TTC7A, GPR135, LRCH4, CPT1B, SLC22A15, SUPT5H, FRZB, PRR12, NDUFAF5, KIDINS220, MROH1, AGO1, UBQLN4, ZNF574, EZH2, MICAL3, NME7, EFCC1, INHBA, NAA25, ARMCX1, NHLRC2, ZNF560, IRS2, SOCS1, ZMYND8, INTS1, PDE11A, CYBB, LILRA5, ZNF646, FAM47C, MYH14, CRISPLD2, ACSBG1, ZNF583, RBM12B, HRC, WASF1, KANK2, RAB3GAP2, YBX3, VEGFB, HERC6, B3GNT8, MAVS, KANSL3, GIPC1, COL18A1, ARMC9, MCAT, EMID1, SOWAHA, LRTOMT, PPARGC1B, CNOT10, LTBR, PSMB4, HHATL, N4BP2L2, NOTCH4, CHADL, C12orf42, MFRP, RASGRF2, PSMD7, RTN4, GNL2, ZNF407, FAM178B, POSTN, AFTPH, VPS39, TIPRL, COL5A2, CEP295, SIDT1, IL10RB, CD40LG, TIAM1, CXXC1, APOBEC1, CCDC57, SLC38A11, MYBPC1, SLC24A1, NEIL3, ITPKA, DNASE2B, PCMTD2, DCT, OR6M1, NIPBL, RFX7, ZMAT3, SNX29, SLC35B2, KIAA1614, DNMT3B, SLC9D1, AOX1, OLFM1, CCDC157, RNF212, CLTCL1, HSPD1, GALNT12, POLN, FBXO34, SPIRE1, KLF8, MAP1A, CHMP1A, CDCP1, SLC5A6, TMEM200A, YAP1, TDRD7, ZNF398, CELSR3, GDPGP1, CYP2B6, FCSK, ANAPC1, GPANK1, C8G, DOP1A, TMEM179B, WDFY4, LZTS2, ZACN, IL17RC, ZNF140, DDX47, INSYN2A, GLYATL1, RELL2, SNX9, MAK, POLD4, SYTL2, YPEL1, CENPE, PRDX5, TOGARAM2, BEST4, KCTD2, ADGRL3, DNMT3A, ZNF74, PRICKLE1, KRTAP19-7, TGFBR1, PSEN1, LYSMD1, ZNF695, BSX, BEST1, ABCC10, LRIG1, KIF18B, EIF3L, FLNA, HOATZ, SEC14L6, MMP19, NRIP1, KLK3, GGA3, ENO2, RBM6, CCDC70, IRX3, PRLHR, AVPR2, RAD23B, PIAS4, PHYHIPL, SULF2, RPS2, CNTN3, KIF19, MTERF4, NDUFA9, PPFIA2, CFAP96, OR2AT4, PTCHD3, VWA7, ARHGEF7, PABIR2, MLIP, LGI1, RECQL5, SRPK2, KCNA6, TYW3, PRPS2, CCHCR1, PPARA, SCARB1, ASB6, USP40, FGD2, RIMS2, TMED9, SLC22A7, LRTM3, SCN3A, FAM149B1, LDB3, ATXN7L3, DOHH, C3AR1, BEST2, ELAPOR1, PPEF1, CLASP1, LARS2, HCRTR1, UBXN7, BTBD3, MTMR9, NWD2, ZFHX4, RIOX2, CDC42BPA, COPB2, KCNU1, PDCD11, IFT56, TIMM21, NUP210, DDX50, ABCC9, HYOU1, THAP11, EBF2, SLC38A5, HAS2, ADAMTS1, CPSF2, WIPI1, MIOS, UTRN, PDE6H, EXOC4, NRDC, ACSS1, EP300, ICAM1, XPC, MDN1, HEATR9, SFSWAP, EIF2B4, LAG3, GDPD3, EHBP1L1, REV3L, OR4D5, PCLO, PPM1N, ODAD3, TLDC2, SAMD15, SPR, TDRD5, PKD1, AJM1, TFAP4, GRAP2, CKS1B, TRPV2, AFG2B, UNG, CBL, MBNL2, LPP, HSD3B1, ANO9, EIF6, BBS12, SNUPN, EGFR, ZNF235, TAS2R5, CASKIN2, RORA, LNPEP, OR6C70, ABCA9, RRP36, TUSC2, SLC25A37, SLC47A2, TAS2R40, ITGAD, PCDHGA11, ROPN1L, CRYBA1, SSH1, LONP1, DCHS2, ANKRD17, DPF2, PROSER3, LZTS1, POMT2, ZBTB4, SDR42E1, ZNF544, EIF2AK4, ZNF573, AFG2A, SPTBN1, BMS1, PRKAG1, BRD7, ZAN, SI, ARID2, ZNF875, GRK4, ACSM3, CENPC, GBA1, CEP126, PDCD7, GLI3, PATL2, ARHGAP44, SPTAN1, ZC2HC1A, KPNA7, YEATS2, ZDHHC6, PHC1, RASGRF1, KCNQ2, SEC16B, RHOA, PAK4, SMARCC2, MYH1, METTL27, CCDC88C, SSUH2, PRCC, ATP8B2, ADAM11, CABP4, TENM3, SEPTIN4, UXS1, CEP250, TRHDE, ZNF334, NKTR, TSNARE1, LY75, POLR2A, USP28, CHST9, TRAFD1, LRP8, BPTF, SECISBP2L, KIF20B, CDKL3, AP1G2, GALNT17, BLVRA, HUWE1, CPTP, BCL6, ZFHX3, PLEKHH2, TMEM18, CHD6, KANSL1L, DBNDD2, CCNH, GIMAP5, MINK1, JADE2, C22orf23, PRKRA, TNPO2, ITGB6, NPEPPS, CEP162, ISG20, RAG1, SH3GL2, ECI2, SUGCT, FAABTP, AASS, ZFHX2, SPECC1L, FBXL4, NAT8, SIRT3, ZC3H7A, SLC18A2, RBM33, SCGB1D2, ZDHHC1, KIAA0408, RPRD2, ABCG8, PATJ, FRMPD3, VCAN, SCUBE3, LRP1B, C19orf81, TMEM43, ATG7, NNMT, GPD1, TOMM34, ATG16L2, OSBPL1A, HEMK1, CEP68, MCM3AP, EXOSC8, RNASE9, RNF20, DNAH2, HLA-DRB1, TCP11, ACSL5, CCDC154, FAM171A1, CERT1, UTP20, CCM2L, PCDH9, P4HA3, ATG9A, USP27X, CEP83, JAK1, TMPRSS11A, WDR26, PRELID1, NT5C1B, ZNF100, SPACA4, SEC23B, DNAJB2, RAPGEF5, FAT4, LVRN, TBC1D12, PDZD11, SCYL3, TFCP2L1, NQO2, SLC25A44, SLC35E4, OR1N2, ELP4, ASL, CCSER2, SMARCC1, HKDC1, TMEM229A, RCHY1, COL20A1, SYNCRIP, FLII, PCK2, MYT1L, NR4A3, SLC9C2, MAP2K5, INHBB, TRA2A, KRT5, ATP2B4, ASB1, NUDCD3, EEIG1, DCUN1D4, GIGYF1, DIAPH1, STARD9, PRG3, GFPT2, NODAL, CTSC, RAB11FIP1, WDR11, CARD11, RIF1, SPG11, TRAPPC10, TANC1, COLEC12, TRUB2, CFAP161, FKBP10, ASXL3, RNF213, ISLR2, FLVCR2, DCP1A, DNAJA1, ZBTB38, LRFN3, TEX15, ZNF182, SPSB3, ZNF778, IGF2R, EFNA4, KRT13, LPIN3, UBE2J1, MTFR1L, AMOTL1, NUDT9, PEX1, FRY, WWP2, MBD2, SLFN12, TSC22D4, GSK3B, DZIP1, NPAS2, VCP, MT2A, CACNG6, TMED3, PAPPA, EXPH5, AMPD2, PIP4K2B, NPHS1, ARHGEF10, SLC5A7, BTAF1, CD320, RALGAPB, CASR, EPS8L2, OXR1, TMPRSS11D, NBEAL1, TSC22D1, CARMIL2, ZMYND11, KLF12, RANBP17, LRRC4, FBXW9, REX1BD, SP1, RIC1, CSMD3, PGM3, ILK, SYNE1, PRDM15, PWWP2A, BIVM, NKAIN2, AREL1, CALY, CAB39L, RGS12, GANC, PKP1, SHE, SRI, SSC5D, NAB1, ATP8B1, NHSL2, HIVEP1, SIK2, SLC35G2, PGCKA1, EFNA1, GJA5, KCNN2, PARP4, RAI1, MYH7, PTPN23, AHR, IFI35, COL4A6, CFAP43, SYNE2, SMIM11, ARHGAP27, CAMSAP2, ZC3H13, ST7L, MUC7, KDM5A, TESK2, BICD1, PTPRG, ENO1, ZNF444, DUSP2, WDR75, EFNB2, ARHGAP32, ZNF526, SPPL2C, HIVEP2, FCRL3, SMAD7, RAD54B, DENND1C, CAPN3, SHBG, INCENP, TRPM1, MME, TRRAP, ADCY8, HMCN1, LEPR, PDE8A, ZBTB7A, USP36, CLTA, ADCY2, MKS1, CA4, LINGO3, CDC42EP1, NUP205, CATSPERH, MYO10, CLDND1, SMYD1, COG7, DISP3, NUCB2, HOMER1, REEP2, CLMN, TBC1D23, TDRD9, KCNT1, LRIT2, GRIK5, RMND1, INTS7, RPA3, DDX10, SLC34A3, FRMD4A, NOP9, KLHL18, SP100, BOD1L1, TANC2, OR8B2, ABCD1, MTG2, ATG4C, IGSF10, ARSD, CRTAP, ZBTB11, RPUSD4, SSH2, DHX33, ZNF142, TRAPPC14, MST1R, TCAIM, PLCH1, CSPP1, CAPN11, ME1, ZC3HAV1, CNNM3, BRD10, COPB1, TMCC1, PPFIA1, COL4A2, FBRS, LRRK2, CRHR1, IFIT1, NXN, USP21, PIK3R6, EHF, RTRAF, KASH5, PABPC1, HLA-DQA1, DIDO1, PRMT5, VDR, CEP192, CCDC18, PABPN1L, LRRC3, SHROOM2, CYP8B1, RCOR1, CARD10, ADAMTSL4, KALRN, GIT2, C2orf78, CERS5, GDF15, GASK1B, ITPRID2, SCAPER, UNC45A, LFNG, LAX1, USP16, PHF20L1, PEX6, ZNF648, SCN1A, WRNIP1, RAB37, RDH11, FMO4, GRIK1, PRORP, POR, PODXL, ADAM19, PIGO, RBM12, TRIM36, ZSCAN9, TP53, MT1E, EXOSC9, SH3GLB2, CLTC, PCNX2, HHLA1, HAVCR1, P3H1, NUP88, ERCC4, FOLH1, GLIS1, HELZ2, GLB1L3, REM2, TNK2, E2F8, ADRA2B, TICAM1, CIT, SYNJ2, CLEC12B, CLEC11A, PTPRB, NFATC1, VWF, DCDC2, EPHA3, NSUN3, NHLRC1, IFNA2, INTU, ATL2, ESRP2, PTEN, ZSWIM8, MAST2, PPP1R10, TRIM68, ODF4, VRK2, TBK1, DCTN4, SLC45A4, SLC35F3, PRUNE1, ZHX2, TFPT, MCFD2, HECW2, ACTN2, DNAH3, UBL3, TANK, CEP170B, ARID1A, CTNNA2, VAV2, ACOT13, ZCCHC2, CLASRP, P2RY2, KIF4A, SUCNR1, PHC3, ABCB11, USP45, HNRNPK, C1orf56, SELENOI, MPDZ, BCAS3, SIDT2, TSPEAR, DICER1, UHRF2, C19orf53, SORCS3, HGS, DYNC2I1, RFX3, HDAC4, TTLL3, USP47, MAPK7, TINAGL1, ARMCX4, RNF34, KCND1, CNTNAP1, CDK7, MRNIP, UBA3, SLC4A10, RGS11, OPRPN, GABRB2, ACOX1, SEMA6D, GRB14, PPP1R3G, LLGL2, TPH2, PPM1D, PSD4, TRPA1, DNTTIP1, TSC2, VPS26A, RAB11FIP3, RAPH1, ACSM2B, CADM1, MYLIP, ERICH5, URM1, FKBP1B, ZNF473, RBM15B, MTG1, AHNAK, CDYL2, COL6A5, DHX38, EDC4, UNC13A, GPR151, WDR33, RERE, TNXB, STON2, CDK19, ZNF618, DDX1, KLHL1, NDC1, PRG4, GRID2, CBLN4, KRT4, MYOM2, TMEM132A, PTPRZ1, UFC1, GOLM1, ERICH6B, UTP6, KRTAP13-3, TRIM14, ZYG11A, WDPCP, TGM7, ITGA8, RAP1GAP2, PTPRD, SHFL, CLK3, UBA5, TJP2, PTGR1, PKHD1, OTOG, GUCA1C, A2M, ALOX12, ABHD15, SIN3A, CILP, ITGB5, ZNF76, ZNF462, TBC1D10B, SMURF2, RHOU, JAG2, BIRC6, EFHD1, CDAN1, CNR1, RGSL1, RPRM, ADAR, PLCL1, GALNT4, CASD1, AP3S1, KCNK5, SERPINA3, DDX19B, ZNF326, MPDU1, FCRL5, FTSJ3, CISD3, CCR4, CAPNS2, IFT140, KANSL2, SLC10A3, PLXNB2, FAAP100, GRIK2, NUP188, PHRF1, NUDT14, SUZ12, TATDN2, CYBC1, RABL6, HPSE, HIRIP3, SLC5A1, SLC36A2, DOCK7, SACK1E, SMG1, STAT2, FGL1, RASGRP1, STRADB, VPS26C, SACK1D, APPL1, CTC1, SF3B2, PCDH17, EIF2AK2, ZNF471, SLC35A4, NUTM1, MAP3K1, WIZ, ARHGEF25, EIF2AK3, USP4, OR5D14, EFCAB6, CELSR2, CRAMP1, PCDH15, CLIP2, LDHD, RTL9, TIGD3, RP1, TEKTL1, SNAP25, RASGEF1A, SLC13A4, ZNF559, POFUT2, DSCAM, RAB10, DAG1, SLCO4C1, ACSBG2, SSH3, ABCA13, EML5, KCTD16, BTNL8, MYL6B, SLC6A8, LIN52, GABRP, NPFFR2, GIMAP8, MYORG, USP37, ABI3BP, SRP14, AFP, BDP1, ZFYVE28, ECPAS, ITCH, NELFCD, ATP5MGL, TRAK1, SLC27A3, PLEC, ZBTB1, SLITRK4, FERRY3, FAXC, NBEA, PLXNA3, ORC6, STK39, NKX6-3, CUTC, PTPRT, ITGAE, ZNF831, ZMYND12, DNAJB7, RBP7, C9orf43, OOSP1, SOCS2, OXNAD1, FUT8, ANKRD13D, PLCZ1, ZMAT4, DDX31, MCM10, SUCLG2, SPCS2, HIC1, RASEF, TM6SF2, PLXNB3, DNAH6, ALK, DAB2IP, DNAAF11, MAPDA, SSB, PDLIM2, PNISR, TET2, TMC3, TOPBP1, RAD21L1, DCP2, MMACHC, PTPRM, C6orf47, HIPK4, GNAQ, ZZZ3, NOP58, CTNND1, SMC5, CDK18, PRDM10, GALR1, NOCT, PANK4, SHB, ZNF320, ARHGAP26, OR7C1, ABCD2, BGLAP, RASSF6, CASKIN1, MED13L, ZC3H6, PTPN1, ZNF707, MIER3, SPACA3, SEL1L, CHEK2, NLRP12, HDLBP, IRF2BPL, HOOK1, DOC2A, GCN1, ZCCHC8, CFAP46, BRCA1, MPPE1, SCAF8, DENND1A, COL4A4, CFAP57, GALM, RPUSD3, SLC22A17, ITGA7, PCDHB3, LMO7, CACNA1S, SAMD8, DGKB, EXOC5, RAB8A, DEAF1, VSIR, ACVR1B, YLPM1, APOL4, NHSL1, TYROBP, CCM2, ABCC3, PDS5B, FAM221B, BDH1, ZNF468, OR2A2, HID1, LIG1, OR51I2, DOCK4, ENTPD4, FANCF, RNF222, PNPLA6, NRP1, DAOA, SLC36A3, GJB2, MTRR, UBR5, SERP1, NRAP, SLC30A8, VMP1, USF3, AP3D1, PICALM, SLC26A5, LTBP4, RBM5, LEKR1, SIRAL2, IDUA, PMPCA, OTUD3, DMAP1, CYP3A43, GAREM1, PLA2G4C, DBN1, AKT3, CYP27A1, PGAP4, POU3F1, ARHGEF33, DUS1L, MUC16, SLC47A1, C4orf50, FKRP, ADAMTS20, FNIP1, HNRNPM, ACVR2A, DAAM2, LAMA5, FBXL13, CRY2, BEND7, EGFLAM, STAG3, EPG5, SKIC2, EFHD2, MPC2, ZFP28, NFS1, USP14, POGLUT3, AJUBA, RTTN, PLCB1, ZNHIT2, TBC1D30, ZNF792, PPCS, TRMT44, PRRC2A, AGMO, ST18, SLC25A39, RREB1, MATK, PARK7, ZNF655, TNNI3K, PCDHGA6, ACLY, MT1F, TJP1, AS3MT, USP22, GSTO2, IPO11, ACSL4, KRT37, FXR2, KMT5A, TMEM106B, NCKAP5, FLCN, WWC3, LAYN, ARHGEF11, EYS, UGGT1, BRAP, INTS6L, DEUP1, ORC1, CTNS, HS2ST1, ZNF490, CACNA1E, N4BP3, DNAH1
